Paper: PMC8358619
Source: Rummagene, which extracts columns of genes from supplementary tables. Genes are given as human symbols even where the study used another organism, and not in the table's order.

Column: ol-22-04-12971.nxml--Gene
Caption: excluding the Y chromosome. The top 20 upregulated genes in OC are listed in **Table I**  Top 20 Upregulated genes in OC based on TCGA cohortCLDN3WFDC2SLPIFOLR1MSLNCD24S100A1CLDN4LCN2KRT7SLC34A2CDKN2AEPCAMKLK7SMIM22ELF3KLK8RNVU1-7MAL2KLK6
Genes (19): CD24 CDKN2A CLDN3 CLDN4 ELF3 EPCAM FOLR1 KLK6 KLK7 KLK8 KRT7 LCN2 MAL2 MSLN S100A1 SLC34A2 SLPI SMIM22 WFDC2
